Paper: PMC10080748
Gene lists read by software from the paper's tables and supplementary files (Rummagene). Names were converted to human gene symbols, whatever the organism studied; row order is not kept.

Column: 13048_2023_Article_1150.nxml--Gene_name
Caption: served as internal controls. The expression level of each gene was calculated using the **2**  Primer sequences used for RT-qPCRIGF1SFRP4DUSP1RCAN1PADI6β-ACTINGAPDH
Genes (6): DUSP1, GAPDH, IGF1, PADI6, RCAN1, SFRP4
